Source: Rummagene, which extracts columns of genes from supplementary tables. Genes are given as human symbols even where the study used another organism, and not in the table's order.

Genes (14): CCL2, CSF2, CSF3, CXCL8, EGF, IL10, IL13, IL15, IL17A, IL2, IL5, IL6, IL7, VEGFA
Column: ajcn130518.nxml--Unnamed_1
Caption: be higher in children who died and also in children presenting diarrhea at admission (**Table 3**)  PLS-based feature selection of cytokines that differentiate groups of children with severe acute malnutrition who had diarrhea or died1CytokineEGFEotaxinGCSFGMCSFIFNα2IFNγIL10IL12p40IL12p70IL13IL15IL17AIL1RAIL1αIL2IL5IL6IL7IL8IP10MCP1MIP1αMIP1βTNF-αTNF-βVEGF

Paper: PMC5081715
